Paper: PMC3062854
Gene lists read by software from the paper's tables and supplementary files (Rummagene). Names were converted to human gene symbols, whatever the organism studied; row order is not kept.

Column: bj4350113add1.xls-Sheet1-Gene_Symbol
Caption: Supplementary data
Genes (2055): AACS AAMDC AASDH ABCA8 ABCG2 ABHD11 ABHD2 ABI2 ABRACL ACAA2 ACAD8 ACAP2 ACAT1 ACE ACER3 ACOT8 ACRBP ACSL1 ACSL4 ACSS2 ACTN2 ACVR1C ACVR2B ADA ADAMTS3 ADAT3 ADCK2 ADCY6 ADD2 ADD3 ADGRA3 ADGRG6 ADK ADPRS ADRB2 ADSS1 AFDN AGAP3 AGGF1 AGO1 AGPAT2 AGPAT4 AGTPBP1 AGTRAP AHSP AIF1L AIG1 AK2 AKAP12 AKAP7 AKAP8L AKAP9 AKR1A1 AKR1B1 AKR1C1 AKR1C3 AKR1E2 AKR7A3 AKT1S1 ALDH2 ALDH4A1 ALDH5A1 ALDH6A1 ALG1 ALG14 ALG9 ALKBH2 ALKBH3 ALKBH8 AMIGO2 AMOTL1 ANAPC11 ANGPT1 ANK3 ANKEF1 ANKIB1 ANKLE2 ANKRD10 ANKRD13C ANKRD28 ANKRD37 ANKRD39 ANKRD49 ANKRD55 ANKRD9 ANKZF1 ANO5 ANTXR2 ANXA3 ANXA4 ANXA6 AP1S2 AP1S3 AP3M1 AP5Z1 APBB1IP APC APLP2 APOBEC3B APOM APPL1 AQP1 ARAP2 ARAP3 ARCN1 ARFGAP1 ARHGAP18 ARHGAP21 ARHGAP22 ARHGAP23 ARHGAP25 ARHGAP27 ARHGAP4 ARHGAP42 ARHGAP9 ARHGEF12 ARHGEF6 ARID5B ARL8A ARMC10 ARMCX1 ARMCX5 ASAH1 ASAP2 ASF1A ASGR1 ASMTL ASPH ATAD3A ATAD3B ATF2 ATF4 ATF5 ATF7IP2 ATG7 ATL3 ATM ATOSB ATP10D ATP13A2 ATP1B1 ATP2A2 ATP2A3 ATP2B4 ATP5IF1 ATP5MJ ATP6V0A1 ATP6V0B ATP6V0E1 ATP6V0E2 ATP6V1C1 ATP6V1E1 ATP8B3 ATP9A ATPAF1 ATXN3 AURKAIP1 AURKC AVEN AXL AZI2 B3GALT6 B3GAT1 BABAM1 BACE2 BACH2 BAG5 BAGE BAIAP2L1 BAMBI BATF2 BAZ2B BCAN BCAP29 BCAR3 BCL2L11 BCL2L13 BCORL1 BEND6 BET1L BEX2 BEX3 BHLHE40 BHLHE41 BID BIRC2 BKGD BLCAP BLVRA BLZF1 BMAL1 BMAL2 BMP2K BMX BNIP1 BNIP3 BNIP3L BPGM BPNT2 BRF2 BSDC1 BTG1 BTNL9 BTRC BUD13 C11orf65 C18orf21 C1RL C1orf116 C1orf122 C1orf159 C1orf50 C1orf52 C1orf53 C2CD3 C6orf52 C8orf33 CA13 CA2 CA3 CAB39L CABLES2 CACTIN CALB1 CALB2 CAMK2N1 CAND2 CAPRIN2 CAPZB CARD11 CARS1 CASK CASP3 CASP4 CASP7 CAVIN2 CBLB CBS CBX5 CC2D1B CC2D2A CCDC112 CCDC167 CCDC22 CCDC32 CCDC68 CCDC69 CCDC77 CCDC8 CCDC82 CCDC92 CCL2 CCL5 CCND1 CCND2 CCNG1 CCNG2 CCNL2 CCSER2 CD109 CD163L1 CD164 CD1D CD226 CD24 CD33 CD37 CD3D CD44 CD47 CD53 CD58 CD69 CD74 CD81 CD9 CD99 CDADC1 CDC34 CDC37 CDC42EP4 CDCA7 CDCA7L CDCA8 CDCP1 CDH18 CDK11A CDK19 CDKL1 CDKN1A CDKN1C CDKN2C CDV3 CDYL CEBPD CELF2 CELSR2 CENPU CEP104 CEP128 CEP164 CEP43 CEP44 CEP57 CEP63 CEP85 CERCAM CERK CERS6 CERT1 CES3 CFAP95 CFAP97 CFH CFLAR CHCHD1 CHD2 CHD3 CHD9 CHEK1 CHML CHP2 CHST2 CIAO1 CIBAR1 CILP2 CISH CITED1 CITED2 CLC CLCN3 CLEC2L CLEC7A CLIP2 CLK3 CLTA CLU CMPK1 CMTM6 CNKSR3 CNRIP1 COA1 COA7 COBLL1 COCH COG4 COG5 COL14A1 COL15A1 COL1A1 COL1A2 COL3A1 COL4A5 COL5A2 COL6A3 COMMD2 COMT COP1 COPS7A COQ10B CORO1C COTL1 COX20 COX7B2 CPE CPEB1 CPNE8 CPQ CPS1 CR2 CREBZF CRIM1 CROT CRTAP CRYAB CRYL1 CSF1 CSK CSRNP1 CSRP2 CSTB CSTPP1 CT55 CTAG2 CTDSPL CTH CTNNB1 CTPS1 CTSL CUEDC1 CUL5 CWF19L1 CWF19L2 CXCL11 CXCL2 CXCL8 CYB561 CYB5A CYCS CYP26A1 CYP27B1 CYP2A13 CYP2R1 DAAM1 DAB2 DACT3 DAGLB DAPK1 DCAF4L2 DCAF8 DCBLD2 DCPS DCT DCTD DCUN1D5 DDAH2 DDI2 DDX10 DDX50 DDX6 DDX60L DENND2B DERA DERL1 DEUP1 DFFB DGAT2 DGCR8 DHDDS DHRS1 DHRS2 DHX30 DHX36 DICER1 DIDO1 DIP2A DIPK1A DIRAS3 DIS3 DIXDC1 DLD DLG3 DLG4 DLG5 DLK1 DLX1 DLX2 DMAC2L DMAP1 DMD DNAJA2 DNAJB5 DNAJC11 DNAJC12 DNAJC15 DNAJC21 DNAJC8 DNAJC9 DNAL1 DNM1 DNM2 DNMT3A DNMT3B DOCK2 DOCK7 DOHH DPAGT1 DPYSL2 DRAM1 DRG2 DSC2 DST DSTYK DTNA DTNBP1 DUSP1 DUSP5 DUSP9 DXO DYNC2LI1 DYNLT3 E2F7 ECHDC3 ECI2 EDNRB EED EEF1A1 EEF1E1 EFEMP1 EFHB EGF EGFLAM EGLN3 EHD2 EHF EHHADH EI24 EID1 EID2 EIF1AD EIF2B2 EIF2B3 EIF2S1 EIF3I EIF4E3 EIF4EBP2 EIF5 EIF5A2 ELAPOR2 ELL2 ELOA ELOVL1 ELOVL6 ELOVL7 ELP2 ELP4 EMC1 EMP2 EMSY ENAH ENC1 ENO2 ENTPD3 EPB41 EPB41L4A EPB41L4B EPHB6 EPM2AIP1 EPS15 EPS8 ERG28 ERI3 ERLIN2 ERMAP ERP29 ERRFI1 ESAM ESR2 ESRRB ETFDH ETNK1 ETS1 ETV1 ETV6 EVC EVC2 EVL EXO5 EXOC2 EXOG EXOSC10 EXPH5 EYA3 EZH1 EZH2 F11R F2R F2RL1 F2RL2 FABP6 FADS2 FAF1 FAHD1 FAHD2A FAM107B FAM111A FAM114A2 FAM131A FAM133A FAM13B FAM168A FAM171A1 FAM204A FAM219A FAM43A FAM76B FAM78A FAM81B FAM9B FAN1 FBN2 FBXO6 FBXO7 FBXW2 FBXW7 FBXW9 FCGR2A FCGR2B FCRLB FDXACB1 FDXR FECH FEN1 FER FERMT3 FEV FEZ1 FGF13 FGF2 FGF5 FGFBP3 FGGY FHL1 FHL3 FJX1 FKBP1A FKBP4 FKRP FLOT2 FMNL3 FMR1NB FN1 FNDC4 FNIP2 FOSL2 FOXA1 FOXA2 FOXG1 FOXH1 FOXO1 FRAT2 FRG1 FRMD4A FRY FSTL5 FUCA1 FUT1 FUT4 FUT8 FYB1 FYRD1 FZD1 G3BP1 GAB1 GABARAPL1 GABBR1 GABRE GABRQ GAD1 GADD45GIP1 GAL GALC GALNT12 GALNT2 GALNT4 GALNT6 GALNT7 GAP43 GASK1A GASK1B GATB GBGT1 GBP2 GBP3 GBP4 GBP5 GCKR GCLC GCNT1 GCNT2 GDA GDAP1 GET4 GFOD1 GJA1 GK GLB1L2 GLB1L3 GLCE GLIPR1 GLIS2 GLOD5 GLRX GMDS GMFG GMPR2 GNB1L GNB5 GNG10 GNG11 GNL2 GNPDA1 GOLGA3 GOLGA8A GOLGB1 GP6 GPATCH2L GPATCH3 GPBP1L1 GPD1L GPR137B GPR160 GPR183 GPR85 GPRASP2 GPRASP3 GPRC5C GPSM3 GRAMD2B GRAMD4 GRB10 GRIA3 GRID1 GRIK1 GRK3 GRK5 GRM8 GSDMC GSKIP GSN GSPT1 GSPT2 GTF2H1 GTF2IRD2 GTPBP3 GXYLT1 GXYLT2 GYPA GYPB GYPE H1-2 H2AC25 H2AC6 H2AJ H2BC11 H2BC12L H2BC5 H2BC9 H3C10 H3C4 HABP4 HAO1 HAP1 HBZ HCLS1 HDAC4 HDAC8 HDGFL3 HDHD2 HDLBP HECA HECTD2 HELQ HELZ HEMGN HEMK1 HEPH HES1 HES4 HES6 HEY1 HIC2 HIKESHI HINFP HIP1 HIPK2 HIVEP1 HIVEP2 HJV HLA-DPA1 HLA-DPB1 HMBS HMCN1 HMGA2 HMGB1 HMGN3 HMGN5 HNMT HNRNPA1 HNRNPA2B1 HNRNPA3 HNRNPD HOXA3 HOXB1 HOXB6 HOXB8 HP1BP3 HPGD HPS3 HPSE HRH1 HS3ST3B1 HSD17B1 HSF1 HSPA6 HSPB3 HSPB8 HSPG2 HYAL1 HYLS1 HYOU1 ICAM1 ICE2 ICMT ID2 IDH3B IDI2 IDS IER5L IFI27 IFI27L2 IFI6 IFITM1 IFITM2 IFITM3 IFT57 IFT80 IFTAP IGDCC4 IGF1 IGF2 IGFBP2 IGFBP4 IGSF1 IKBIP IKZF1 IL10RA IL13RA2 IL18R1 IL18RAP IL1R1 IL23R IL27RA IL33R IL6ST IL7R ING2 ING3 INO80C INPP1 INSIG1 INTS11 INTS4 IPO11 IQCB1 IRAK1BP1 IRAK2 IRF2BPL ISCA2 ISG15 ISG20 ISY1 ITGA2B ITGB1BP2 ITGB3 ITGB5 ITPR2 ITSN1 IVD JADE2 JAG2 JAK2 JMY JUN KAT6B KATNB1 KCNAB1 KCNE1 KCNE3 KCNJ8 KCNK1 KCNMB3 KCNQ5 KCTD12 KCTD15 KCTD5 KDM1A KEL KHDRBS1 KIAA0040 KIAA2013 KIF16B KIF1B KIF21B KIF2C KIF9 KIRREL1 KISS1R KIT KLF10 KLF13 KLF6 KLHDC4 KLHL12 KLHL13 KLHL17 KLHL21 KLHL23 KLHL24 KLHL42 KLK1 KMT2A KMT2E KMT5B KPNA1 KPNA6 KPTN KREMEN1 KRT222 KSR2 KTI12 KYAT3 KYNU L3HYPDH L3MBTL2 LAMA2 LAMB1 LAMP1 LANCL2 LAPTM4B LARP4B LAT2 LBH LCOR LCP2 LDLRAD3 LEF1 LGALS3 LGALS3BP LGALS8 LGTN LHFPL2 LIF LIFR LIMD1 LIN28A LIN52 LITAF LMO7 LNX1 LONP2 LONRF1 LONRF2 LONRF3 LPAR5 LPCAT2 LPL LRATD1 LRCH2 LRCH3 LRFN1 LRG1 LRP11 LRRC37A3 LRRC41 LRRC46 LRRC47 LRRC8C LSM10 LSR LSS LYRM4 LYST LYZ LZIC MACO1 MACROD1 MAEL MAFF MAFK MAGEA1 MAGEA8 MAGEB1 MAGEC1 MAGEC2 MAGED1 MAGEF1 MAGI1 MAGI2 MAGOH MALT1 MAML3 MAN2A1 MAN2A2 MANEAL MANSC1 MAOA MAP1B MAP2K3 MAP3K11 MAP3K12 MAP3K20 MAP3K5 MAP4K5 MAP7 MAPDA MAPK12 MAPRE2 MAPRE3 MARCKS MARK4 MAST2 MATK MBD4 MBNL2 MCAM MCM2 MCM6 MCM8 MCPH1 MCUB MCUR1 MDC1 MEAF6 MECR MED17 MED23 MED24 MED8 MEF2C MEIOB MEIS1 MELTF MEST METAP1D METAP2 METTL21A METTL22 METTL3 MEX3B MEX3C MFN2 MFNG MIA3 MICU1 MIER2 MITF MIX23 MKLN1 MKS1 MLH1 MLKL MLLT1 MLLT10 MLLT11 MMD MME MMP15 MND1 MOAP1 MOBP MOCS1 MOSMO MPDZ MPG MPI MPV17 MR1 MRAP2 MRAS MRE11 MRPL20 MRPL37 MRPL4 MRPL55 MRPL58 MRPS15 MRS2 MRTO4 MS4A4A MSANTD2 MSRB2 MT1X MTCH2 MTCL1 MTF1 MTG1 MTHFD2L MTMR2 MTO1 MTOR MTRR MTUS1 MUC1 MXRA7 MYADM MYCBP MYCL MYD88 MYDGF MYEOV MYH10 MYO16 MYO3B MYO6 MYRF MYRIP N4BP1 N4BP2 NAA40 NADK NADSYN1 NAP1L5 NAPA NASP NAV1 NCAPD3 NCEH1 NCK2 NCKAP1L NCLN NCOA2 NCOA3 NDN NDRG1 NDUFA7 NDUFAF1 NDUFB1 NECAP2 NECTIN2 NEFH NEK1 NEK6 NEK7 NEO1 NES NF2 NFATC1 NFIX NFRKB NFYC NGEF NIBAN1 NID1 NIPAL3 NIPSNAP3A NIPSNAP3B NKAP NKAPD1 NLK NLRP1 NLRP2 NME7 NMNAT1 NMRAL1 NMRK1 NMT1 NMT2 NNMT NOC2L NOL4L NOL6 NOL9 NOP9 NOTCH2 NPAT NPC2 NPHP3 NPL NPRL3 NPTN NQO2 NR2F6 NR4A2 NRCAM NRDC NREP NRGN NRIP1 NRIP3 NRROS NSD1 NSMCE4A NSUN4 NSUN6 NT5DC4 NTS NUB1 NUCB2 NUDC NUDT2 NUDT22 NUMB NUP88 NVL OBSL1 ODF2L OGFRL1 OGG1 OPA1 OPN3 OPTN OR2B6 OR51I1 ORC1 OSBPL2 OSBPL7 OSBPL9 OSGEPL1 OSMR OTP OTUD3 OTUD5 P2RX1 P2RX5 P2RY1 P4HA2 PABIR3 PABPC4 PABPC4L PACRGL PACS2 PAEP PAGE1 PAGE5 PAK6 PALM2AKAP2 PALMD PAM PANK3 PANX1 PAPLN PAPOLA PAPPA PAPSS1 PARG PARL PASD1 PBK PCCB PCDH10 PCDH9 PCF11 PCGF2 PCMTD1 PCSK1 PCYT1B PDCD6IP PDE12 PDE2A PDE3B PDE4D PDGFA PDIA5 PDIK1L PDK3 PDK4 PDLIM1 PDLIM4 PDLIM5 PEBP1 PECAM1 PECR PEF1 PEG10 PELI3 PEMT PER2 PER3 PEX14 PFKFB4 PGAM5 PGAP1 PGM2L1 PGR PHACTR1 PHACTR2 PHC3 PHF20L1 PHGDH PHTF2 PHYH PI4KB PICALM PIERCE2 PIEZO1 PIGL PIGM PIGU PIH1D2 PIK3AP1 PIK3CD PIK3CG PIK3R1 PIK3R3 PIK3R4 PIMREG PIP5K1B PIR PISD PITPNM2 PITX1 PIWIL4 PKD2 PKHD1L1 PLA2G12A PLA2G3 PLA2G4A PLA2G6 PLAA PLAAT1 PLAAT3 PLAGL1 PLAU PLCL1 PLEKHA1 PLEKHA2 PLEKHA5 PLEKHB1 PLEKHH1 PLEKHH2 PLEKHM2 PLEKHO1 PLLP PLP2 PLPP1 PLPP2 PLPP3 PLRG1 PLXNC1 PM20D2 PMAIP1 PMF1 PMP22 PMVK PNISR PNMA1 PODXL2 POF1B POGK POLD4 POLE4 POLR2A POLR2E POLR3G POLRMT POMZP3 PON2 PON3 POPDC3 POU3F2 PPARA PPCS PPDPFL PPFIBP1 PPFIBP2 PPIC PPID PPIE PPIH PPM1E PPM1F PPP1CB PPP1R15A PPP1R16B PPP1R1C PPP1R21 PPP1R26 PPP1R2C PPP1R7 PPP2R1B PPP2R5C PPP3CA PPP3CB PPT1 PRCP PRDM1 PRDM10 PRDM2 PRDX1 PRDX2 PRF1 PRG2 PRICKLE1 PRKAB1 PRKACB PRKAG2 PRKAR1A PRKCH PRKD3 PROS1 PROSER2 PROX1 PRP4K PRPF40A PRR16 PRR5 PRRG1 PRRT3 PRSS1 PRSS16 PRTFDC1 PRXL2A PSAT1 PSMB2 PSMB6 PSMB7 PSMD11 PSMD12 PSMD3 PSME1 PSPC1 PSPH PSTK PTBP1 PTDSS2 PTGER3 PTGR2 PTGS1 PTHLH PTPN12 PTPN22 PTPN7 PTPRB PTPRC PTPRJ PTPRR PTS PUS3 PVR PWWP2B PXDC1 PYCARD PYCR1 QKI RAB11FIP3 RAB11FIP5 RAB13 RAB27A RAB27B RAB3D RAB5A RAB6B RAB8B RABGAP1L RAC2 RAD54L RADX RALGPS2 RANBP9 RAP2B RAPGEF2 RAPGEF5 RASA1 RASGRF2 RASGRP1 RASGRP2 RASGRP3 RB1 RBBP6 RBM14 RBM33 RBM34 RBM4 RBM47 RBM4B RCC2 RCL1 RDH10 RDX RECK RELA RELL1 RELN REN RER1 RERE RERG RETSAT REX1BD REXO4 RFK RFLNB RFX2 RGCC RGS10 RHBDD1 RHEB RHOB RHOBTB1 RHOH RHPN2 RIC8A RICTOR RILP RILPL2 RIN1 RIOX2 RLF RMND5A RNASEH2C RNASEL RNASET2 RNF126 RNF138 RNF145 RNF182 RNF19B RNF26 ROBO2 RPGRIP1L RPL15 RPL22 RPL22L1 RPL27A RPL35A RPP25 RPP40 RPRD1A RPS6KA4 RPS6KA5 RPUSD4 RSF1 RSRP1 RTL6 RTL9 RTN1 RUVBL1 RWDD4 RXRA RXRB S100A10 S100A13 S100A16 S100A4 S100A6 S100P S100PBP S1PR1 SAC3D1 SACK1A SAE1 SAGE1 SAMD4A SAMD5 SAMD9 SAMSN1 SASH1 SAXO6 SC5D SCAND3 SCAPER SCG2 SCG3 SCIN SCN9A SDC2 SDF4 SDHAF4 SEC63 SEL1L SELENOP SELPLG SEMA4B SEMA4F SEMA6B SENP6 SENP8 SEPTIN6 SERP1 SERPINB9 SERPINE1 SERPINH1 SESTD1 SETD3 SETD7 SETD9 SETMAR SF3A3 SFPQ SFXN3 SGK1 SGO1 SH2D1B SH3BGR SH3BP2 SH3GL3 SH3GLB1 SH3KBP1 SH3TC2 SH3YL1 SHB SHLD1 SHROOM1 SIAE SIGMAR1 SIK2 SIPA1 SIPA1L1 SIRAL1 SIRT4 SLC11A2 SLC16A3 SLC17A5 SLC19A1 SLC22A23 SLC22A4 SLC25A30 SLC25A33 SLC25A4 SLC25A40 SLC25A41 SLC26A2 SLC27A4 SLC27A6 SLC2A1 SLC2A3 SLC2A4RG SLC30A7 SLC35F2 SLC35G2 SLC36A4 SLC37A4 SLC38A2 SLC38A9 SLC39A3 SLC39A6 SLC39A8 SLC3A1 SLC41A3 SLC44A1 SLC45A3 SLC46A3 SLC4A1 SLC67A1 SLC6A8 SLC7A5 SLC7A8 SLC9B2 SLIT2 SLTM SMAD6 SMAD7 SMARCA2 SMARCD3 SMCO4 SMG8 SMIM3 SMOX SMPDL3A SMPX SMYD3 SNIP1 SNN SNRNP48 SNX19 SNX24 SNX25 SNX5 SOHLH2 SORD SOSTDC1 SP6 SP8 SPAG1 SPAG16 SPANXC SPARC SPCS3 SPDYE1 SPEN SPHK1 SPIN4 SPRR2B SPRY2 SPRY4 SPTA1 SPTB SPTBN1 SQOR SRGAP2C SRM SRPRA SRPRB SRPX SRSF4 SRSF7 SRSF8 SS18L1 SS18L2 SSMEM1 SSR1 SSU72 SSX1 SSX3 SSX5 ST6GAL1 ST8SIA1 STAR STARD8 STAU2 STC1 STEAP1 STEAP3 STING1 STK11 STK4 STK40 STMN3 STOM STPG1 STX3 STX4 SUB1 SUCO SULT1A1 SULT1A2 SUMF1 SUMO1 SUOX SURF6 SUSD3 SVIP SYBU SYCP2L SYK SYNC SYNGR2 SYNJ2BP SYTL5 SZRD1 TAC3 TACC2 TAF12 TAF1D TAGLN TAL1 TANC1 TANC2 TANGO2 TATDN1 TBC1D1 TBC1D23 TBC1D32 TBC1D5 TBC1D8 TBL1XR1 TBL2 TBX1 TBX3 TBXA2R TC2N TCEAL1 TCEAL9 TCF3 TCF7L2 TCN1 TCP11L2 TCTN1 TDP1 TDRD6 TDRD7 TENT2 TENT5A TENT5C TERF2 TERT TES TESC TESPA1 TET1 TEX2 TFDP2 TFEC TFIP11 TFPI2 TGFBR1 TGIF2 TGM2 THAP12 THBS1 THEMIS2 THYN1 TIFA TIGD1 TIMM13 TIMM44 TIMM8B TIMP3 TIPE1 TJP2 TK2 TLE2 TLE3 TLNRD1 TLR1 TLR6 TM2D3 TM6SF1 TM9SF4 TMC5 TMED10 TMED5 TMED8 TMEM108 TMEM116 TMEM123 TMEM126A TMEM126B TMEM131L TMEM14A TMEM14B TMEM14C TMEM158 TMEM163 TMEM222 TMEM237 TMEM245 TMEM259 TMEM273 TMEM37 TMEM39B TMEM45A TMEM51 TMEM60 TMEM65 TMEM9 TMOD1 TMT1A TMT1B TMTC4 TNFAIP3 TNFAIP6 TNFRSF1A TNFRSF21 TNFRSF8 TNIK TNMD TNPO2 TNRC6B TNRC6C TNS1 TOP3B TP53INP2 TPBG TPD52L1 TPGS2 TPK1 TPM1 TPRA1 TPRG1L TRAK1 TRAK2 TRAPPC11 TRAPPC3 TREML2 TRHDE TRIB2 TRIM14 TRIM25 TRIM27 TRIM38 TRIM4 TRIM44 TRIM51 TRIM52 TRIM58 TRIM59 TRIM6 TRIM69 TRIM7 TRIM8 TRIO TRIP11 TRIT1 TRMT1 TRMU TRNT1 TROAP TRPC1 TRPV6 TSC22D1 TSC22D2 TSC22D3 TSLIG1 TSLP TSPAN14 TSPAN17 TSPAN6 TSPO TSPYL4 TSPYL6 TTC28 TTC4 TTC7B TTC8 TTLL7 TTYH2 TUBA1A TUBAL3 TUBB1 TUBGCP3 TUG1 TXLNA UBA6 UBALD2 UBAP2L UBE2D3 UBE2F UBE2G1 UBE2G2 UBE2J2 UBE2L6 UBE2N UBE4A UBE4B UBIAD1 UBR4 UBR7 UBXN11 UCP2 UFSP2 UGCG UGT8 ULBP2 UNC13A UNC5B UPF1 UPK1B UQCC1 URI1 UROS USP15 USP2 USP28 USP48 USP53 UTP11 UTP6 VAMP3 VAMP4 VARS2 VASH1 VCAN VCF2 VCX2 VDR VEPH1 VIPAS39 VIRMA VMA12 VMP1 VPS11 VPS26B VPS37C VRK3 VSTM4 VWA5A WASHC4 WDFY3 WDR26 WDR36 WDR44 WDR5 WDR54 WIPF1 WIPF3 WIPI1 WRAP73 WWTR1 XK XYLB YARS1 YBX3 YEATS2 YJU2 YLPM1 YRDC YY1 ZBTB20 ZBTB26 ZBTB3 ZBTB35 ZBTB40 ZBTB44 ZBTB46 ZBTB47 ZBTB48 ZC2HC1A ZC2HC1C ZC3H12A ZC3H12C ZC3HAV1 ZCCHC17 ZCCHC2 ZDHHC2 ZDHHC4 ZEB1 ZFHX4 ZFP82 ZFP90 ZFYVE28 ZMAT3 ZMIZ1 ZMYM4 ZMYM6 ZNF117 ZNF124 ZNF202 ZNF208 ZNF212 ZNF23 ZNF24 ZNF251 ZNF253 ZNF254 ZNF256 ZNF257 ZNF264 ZNF266 ZNF273 ZNF302 ZNF333 ZNF33B ZNF345 ZNF354A ZNF395 ZNF416 ZNF419 ZNF420 ZNF43 ZNF473 ZNF493 ZNF521 ZNF559 ZNF569 ZNF571 ZNF572 ZNF573 ZNF578 ZNF585A ZNF593 ZNF594 ZNF605 ZNF606 ZNF607 ZNF608 ZNF618 ZNF623 ZNF626 ZNF639 ZNF641 ZNF680 ZNF684 ZNF697 ZNF708 ZNF711 ZNF718 ZNF738 ZNF74 ZNF777 ZNF789 ZNF792 ZNF805 ZNF829 ZNF83 ZNF85 ZNF875 ZNF91 ZNF92 ZNF93 ZPLD1 ZPR1 ZSCAN9 ZW10

Column: bj4350113add2.xls-Sheet1-Gene_Symbol
Caption: Supplementary data
Genes (86): ABCA2 ABCB1 AMH ANGPT1 AR AREG BAK1 BAX BCL2 BCL2A1 CAT CCN2 CCNE1 CCNG1 CDH1 CDKN1A CSF1 CX3CL1 CYP19A1 EGFR EGR1 EPO EPOR EREG ETS1 ETV1 ETV4 ETV5 FGF1 FOXD1 GCNT1 GNAI2 GPC5 GSN HBEGF HOXB1 HS3ST3B1 IDI1 IFI16 IGF1R IGF2 IGFBP4 IGFBP7 IL1RAP INHA INSR ITGA4 JUNB MAGEA3 MDK MYB MYC MYCN MYOD1 NDRG2 NES NGFR NOS2 NR0B1 NR5A1 NTRK1 ODC1 PAX2 PDGFA PODXL RARA RBBP7 REN SALL2 SDC1 SEMA3C SLC20A1 SLC6A6 SNAI2 SOD1 SPRY1 TERT TGFB1 THBS1 TSPAN5 TSPY1 TTF1 VDR VEGFA WNT4 WT1

Column: bj4350113add3.xls-ClusterDataAverages_data_cl5-Gene_Symbol
Caption: Supplementary data
Genes (514): A2M ABCA1 ABCA13 ABCA8 ABCF2 ABLIM3 ACE ACP2 ADAM19 ADAM8 ADAMTS6 ADGRG1 ADGRG6 ADGRV1 ADORA2B ADTRP AFF3 AFG2A AGPAT5 AIG1 ALDH2 AMIGO2 AMOTL2 ANGPTL4 ANKRD12 ANKRD28 ANTXR2 ANXA1 APOD ARHGAP25 ARHGAP26 ARHGAP30 ARHGAP42 ARHGAP9 ARL14 ARNT2 ARRDC4 ARSI ASNS ATP10D ATP8B1 ATP8B4 ATP9A B3GAT1 B3GNT5 BACE2 BASP1 BCL2A1 BCL2L11 BCLAF3 BEX3 BHLHE41 BIRC3 BMAL2 BMP2 BMP6 BTBD16 C14orf132 C1orf116 C7orf57 CALB1 CALB2 CASP1 CASP4 CASS4 CBLB CCL4 CCL7 CCN1 CD109 CD1D CD226 CD83 CD84 CDC25A CDCA7 CDCA7L CDIN1 CEACAM1 CENPU CEP83 CFH CGA CHI3L1 CHRNA9 CKLF CLDN14 CNIH3 CNR1 COCH COL14A1 COL4A1 COL5A3 COL7A1 COLGALT2 COP1 CPE CPNE2 CPXM1 CRIM1 CRYAB CSF2 CSF2RB CSMD1 CSRP2 CST2 CTAG2 CTDSPL CTSS CXCL1 CXCL2 CXCL3 CXCL8 CYP2S1 DAB2 DCBLD2 DCLK1 DCSTAMP DDIT4 DDR2 DDX60 DDX60L DENND2B DGKI DIMT1 DLG3 DNAJC12 DNASE1L3 DOCK10 DOCK2 DOCK5 DRP2 DUSP4 ECRG4 EDNRB EEIG1 EGF EGFR EIF4E3 EMC10 EMP1 ENAH ENC1 ENTHD1 EPS8 ETS1 ETV1 ETV7 EVA1C EXOSC6 F2RL1 F2RL2 FAM216A FAM43A FAM90A1 FASLG FBN2 FBXO15 FBXO32 FCRLA FERMT2 FGF13 FGF2 FGF5 FKBP1A FMNL2 FNDC3A FNDC3B FOLR1 FOXA2 FOXF1 FOXO1 FRMD3 FST FUT8 GALP GAP43 GAS2L3 GBP1 GBP2 GBP3 GBP5 GCNA GDA GFPT2 GIGYF2 GIMAP2 GIMAP6 GINS2 GJA1 GJA4 GJA5 GJB2 GK GK3 GLB1L3 GLIPR1 GLIS3 GLS GNG8 GNGT1 GPR158 GPR37 GPR4 GPRC5C GRIK1 GRK5 GYPA GZMB HAO1 HAUS6 HCLS1 HIVEP2 HOXA1 HPSE HSPB8 ID3 IDH1 IFI16 IFIT3 IFT80 IGFBP2 IGFBP6 IL11 IL13RA2 IL15 IL18R1 IL1A IL1B IL1R1 IL1R2 IL1RN IL21R IL23A IL23R IL27RA IL2RB IL31RA IL33 IL33R IL7R INPPL1 IRF6 IRF9 ISG20 ITGA2 ITGA2B ITGA3 ITGA6 ITGB1BP2 ITGB3 ITGB4 ITGB5 ITK ITPR2 ITSN1 JMY KCNG1 KCNK3 KCNMA1 KCNN3 KIAA0040 KIFAP3 KIRREL1 KISS1 KLHL41 KLHL6 KRT6B KYNU LAIR2 LARP1B LAT2 LDLRAD3 LEMD1 LGALSL LIFR LILRA2 LILRB1 LIMS3 LIN28A LIPG LMBRD1 LRATD1 LRFN5 LRP11 LRRC8C LY96 LYST LYVE1 MAGEB1 MAGEB4 MAML3 MAMLD1 MAOA MAP3K9 MAP7 MARCHF2 MARCHF4 MARCKS MCEE MEGF6 MEIOB MEIS1 MEPE MFSD1 MGST1 MLLT10 MME MMP19 MMP9 MOBP MPZL2 MR1 MREG MTUS1 MUC13 MUC4 MYCT1 MYLIP MYLK MYO10 MYO6 NAMPT NAP1L3 NCKAP1L NID2 NKX3-1 NOS1 NPFFR2 NRARP NREP NRIP1 NT5E NTS OSMR OTP P2RX5 PACRGL PAEP PAK1 PAK1IP1 PBX1 PCK1 PCSK1 PDE2A PDE4B PDE4D PGF PIGR PIK3CG PIKFYVE PLA2G4A PLAT PLAUR PLPP3 PMEPA1 PODXL POLR1E POLR3G PON3 POPDC3 PPARD PPBP PPFIBP1 PPP1R2C PRF1 PRKCZ PROX1 PRSS1 PRSS2 PRSS3 PSD3 PTGIR PTGS1 PTGS2 PTPN22 PTPN3 PTPRC PTPRF PTPRJ PTPRN2 PXDC1 RAB27B RAB3B RDH8 RECK REN RGS1 RHOB RHOH RIPOR1 RLN3 RTN1 S100A10 SAMD9 SAMSN1 SAP30 SAXO2 SCAND3 SCFD2 SCG2 SCG5 SCPEP1 SDC2 SEC11C SEC14L2 SELENOP SEMA4F SEPTIN10 SERPINA1 SERPIND1 SERPINI1 SGCE SGSH SH3GL3 SH3KBP1 SHC4 SIGLEC15 SIGMAR1 SIPA1L1 SIRT3 SKP2 SLAMF1 SLAMF7 SLC10A4 SLC19A1 SLC22A1 SLC2A10 SLC2A13 SLC31A2 SLC40A1 SLC44A1 SLC44A5 SLC4A4 SLCO2B1 SLFN5 SORCS1 SPARC SPARCL1 SPOCK1 SPRR2B SPRY1 SRPX SRPX2 SSPN ST3GAL1 STEAP1 STING1 STRIP2 STX11 STXBP5 STXBP6 SUN3 SVIL SYN1 SYNJ2BP TACC2 TAF4B TAF5 TAGLN3 TANC1 TBC1D4 TBX18 TCF4 TCIM TDRD6 TDRKH TFDP1 TGFB1I1 TGIF2 TGOLN2 TIMP3 TIMP4 TLE2 TLR1 TM4SF1 TM6SF1 TMC5 TMCC3 TMEM14A TMEM156 TMEM204 TMEM45A TMEM97 TNFAIP6 TNFRSF19 TNFRSF9 TNFSF4 TRARG1 TSPAN6 TTC7A TXNIP UGT8 UTP15 VASH1 VEGFA WDR4 WIPF1 WIPF3 WWC1 WWTR1 XCL1 ZC2HC1C ZFP42 ZFP90 ZMAT3 ZNF117 ZNF185 ZNF207 ZNF256 ZNF257 ZNF597 ZNF667 ZNF850
